Paper: PMC12645861
Source: Rummagene, which extracts columns of genes from supplementary tables. Genes are given as human symbols even where the study used another organism, and not in the table's order.

Column: KGMI_A_2581445_SM4261.xls-Supplementary_Table_3-Unnamed_1; KGMI_A_2581445_SM4261.xls-Supplementary_Table_6-Unnamed_4; KGMI_A_2581445_SM4261.xls-Supplementary_Table_16-Unnamed_1
Genes (6): BAG6 C6orf47 CLIC1 GPANK1 MSH5 PRB3
